Gene lists read by software from the paper's tables and supplementary files (Rummagene). Names were converted to human gene symbols, whatever the organism studied; row order is not kept.

Genes (30): ARHGEF2, ATP5PB, CAV1, CDC7, COL17A1, EIF3I, ELK1, EP300, GSK3B, HNRNPA2B1, HSF1, HSPA8, IRS1, NFIB, NUTF2, PABPC1, PDGFRB, PDPK1, POLR2G, PRPF4, RFC5, RPLP2, RPS13, RPS14, RPS5, TAF4, TNR, VAMP1, VPS11, ZFP36
Column: 1752-0509-5-S2-S1.nxml--Protein_1
Caption: We prepared **1**  Protein pairs included in the top-30 DEPsNUP62MCM3ARFGAP1TADA3LNFASCPRKCISNX2POLA1RFX1SUMO4LAD1UBTFTRAF6RPS27AHNRNPH1CBX3VPS45ATP5J2SF3B2PRKCQTFRPL28GRB10ATAD3ARPS4Y1PPIHEIF2C4RPL29STIP1FUS

Genes (30): AGO4, ARFGAP1, ATAD3A, ATP5MF, CBX3, FUS, GRB10, HNRNPH1, LAD1, MCM3, NFASC, NUP62, POLA1, PPIH, PRKCI, PRKCQ, RFX1, RPL28, RPL29, RPS27A, RPS4Y1, SF3B2, SNX2, STIP1, SUMO4, TADA3, TF, TRAF6, UBTF, VPS45
Column: 1752-0509-5-S2-S1.nxml--Protein_2

Paper: PMC3287475
